Paper: PMC6143363
Gene lists read by software from the paper's tables and supplementary files (Rummagene). Names were converted to human gene symbols, whatever the organism studied; row order is not kept.

Column: v1.xml-Table_1-Gene
Genes (5): ABCA4, FAM161A, IMPDH1, RPE65, USH2A
